Paper: PMC10651966
Source: Rummagene, which extracts columns of genes from supplementary tables. Genes are given as human symbols even where the study used another organism, and not in the table's order.

Column: CNS-29-3786.nxml--Primer
Caption: (Takara, RR037A). For RT‐qPCR, amplification was performed using 2 × AceTaq Master Mix (Vazyme, P4**1**)  List of primer pairs used for RT–qPCR and real‐time RT–qPCRGCPIIGCPIIIGFAPIBA1GlutaminaseNR2ANR2BTGF‐β1Gapdh
Genes (6): GRIN2B, AIF1, GRIN2A, NAALAD2, FOLH1, GFAP
